Paper: PMC1821332
Source: Rummagene, which extracts columns of genes from supplementary tables. Genes are given as human symbols even where the study used another organism, and not in the table's order.

Column: 1471-2164-8-62.nxml--Asbestos-associated_gene
Caption: mining tool BioMart at Ensembl [12], based on the HGNC symbols. A total of 1,**3**  Asbestos-related genes. Previously identified potential asbestos-associated genes represented in significant clusters of all cell lines. (Affymetrix IDs are available upon request)Mesothelioma-associated genes*BIRC5BTG2CALUCOL1A1COL4A1COL5A1COL6A2FN1HMGB1HNRPH1IGFBP4KIBRALUNF2PDLIM7PEG10POM121PTPRFPXNTPD52L1TP53TXNVEGFVIL2Human homologs of asbestos associated murine genes†BIRC4BMP2CD44CSNK2A1CTSBFASIQGAP1MAP4K4PLEC1PTPN14RHOATRAM1VAV2Other asbestos-associated genes‡ADD3CASP8CDK10COL12A1FOSL2IKBKBKRASL1CAMMAPK1NFKB2PCDHGA6§PRKCD
Genes (48): ADD3 BCAM BIRC5 BMP2 BTG2 CALU CASP8 CD44 CDK10 COL12A1 COL1A1 COL4A1 COL5A1 COL6A2 CSNK2A1 CTSB EZR FAS FN1 FOSL2 HMGB1 HNRNPH1 IGFBP4 IKBKB IQGAP1 KRAS L1CAM MAP4K4 MAPK1 NF2 NFKB2 PDLIM7 PEG10 PLEC POM121 PRKCD PTPN14 PTPRF PXN RHOA TP53 TPD52L1 TRAM1 TXN VAV2 VEGFA WWC1 XIAP

Column: 1471-2164-8-62-S5.xls-Sheet1-Gene_Name
Caption: of genes contributing to the significance ranged from 1 to 71 genes (Additional file **5**)  Additional File 5Canonical correlation analysis. The file contains list of genes contributing to the enrichment of the chromosomal regions that contribute to the common correlation between the cell lines A549 and Beas-2B  Click here for file
Genes (373): ABCB6 ABHD17B ACAP2 ADAM28 ADAM7 ADAMDEC1 AGFG1 AGPS ALDH1A1 ANKRD28 AP5M1 APTX AQP7 ARF6 ARHGAP11A ARHGEF39 ARID2 ARMH4 ARPC4 ATG14 ATG7 ATOSB ATP13A3 ATP13A4 ATP13A5 ATP2B2 ATP6V1C1 AVEN AZIN1 B4GALT1 BBS5 BDH1 BIN3 BMP1 BNIP3L BRK1 BTD C8orf58 C9orf40 C9orf85 CA2 CAMK1 CAND2 CARNMT1 CAV3 CCDC174 CCDC198 CCIN CCL19 CCL21 CCL27 CCNE2 CD109 CD72 CDCA2 CDH17 CDKL1 CDKN3 CEBPZ CGAS CGRRF1 CHCHD4 CHMP5 CHMP7 CHRNA2 CIDEC CLTA CNIH1 CNTFR COLQ CPN2 CPNE8 CPQ CRELD1 CSGALNACT1 CTHRC1 CUL3 CYBRD1 DCAF10 DCAF12 DCTN3 DDHD1 DHX57 DLG1 DLGAP5 DMAC2L DMTN DNAAF2 DNAJB5 DNER DOCK5 DOK2 DORIP1 DPH3 DPYS DRC9 EAF1 EBF2 ELL2 ELP3 ENHO ENTPD4 EPHA4 ERO1A EXOC5 EXTL3 F2RL1 FAM194C FAM219A FAM221B FAM43A FANCG FANCM FARSB FBLN2 FBXO10 FBXO16 FBXO33 FBXO36 FBXO43 FBXO45 FERMT2 FEV FGD5 FGF17 FHIP2B FKBP7 FRMD3 FRMD6 FRMPD1 FSBP FYTTD1 FZD3 GALNT15 GALT GBA2 GFM2 GFRA2 GKAP1 GMFB GNE GNPNAT1 GP5 GPR155 GRHL2 GSR HACL1 HDAC11 HINT2 HOXD8 HR HRH1 IARS1 IGFBPL1 IL11RA IL17RE IQSEC1 IRAK2 IRS1 ISCA1 ITGA4 ITGA6 ITPRID2 JAGN1 KCNE4 KCNS2 KCTD9 KHDC1 KIF24 KIF27 KLF10 KLHL28 KTN1 LAPTM4B LGI3 LMLN LNPK LRCH3 LRFN5 LRRC15 MAMDC2 MAP1B MAP4K3 MATN2 MELK METTL5 MFF MGAT2 MIS18BP1 MKRN2 MRPL44 MRPS25 MTDH MTERF3 MTO1 MUC20 MUC4 MYBL1 MYO6 MYORG NAA30 NCBP2 NDUFAF7 NEFL NEFM NEMF NFE2L2 NFX1 NIN NKX3-1 NMRK1 NOL6 NPM2 NR2C2 NRROS NUDT2 NYAP2 ODF1 OGFRL1 OLA1 OSMR OSR2 OXTR PABIR1 PAK2 PAX5 PBK PCSK5 PCYT1A PDE11A PDK1 PDLIM2 PDP1 PEBP4 PELI2 PFDN5 PHOSPHO2 PHYHIP PIGO PIGX PIGZ PIK3R1 PIWIL2 PLAAT1 PLEKHF2 PNMA2 PNN PNOC POLR1E POLR2K PPARG PPP1R2 PPP2R2A PPP3CC PRICKLE1 PRKRA PRPF39 PRUNE2 PSAT1 PSMC6 PTAR1 PTDSS1 PTGER4 PTK2B QNG1 QPCT RAF1 RASEF RASSF3 RBSN REEP4 RGS22 RHOBTB2 RIDA RIMS2 RNF19A RPP25L RPUSD3 RTRAF RUBCN RUNX1T1 RUSC2 SAMD4A SCARA3 SCRN3 SDHAF4 SEC23A SENP5 SFTPC SGPP2 SH2D4A SIGMAR1 SKIC3 SKP2 SLC16A14 SLC25A32 SLC25A37 SLC39A14 SLC4A3 SLC51A SLC6A11 SMC5 SMN1 SOCS4 SORBS3 SP3 SPAG1 SPAG8 SPINK4 SRGAP3 SRSF7 SSB STK3 STMN4 STOML2 TADA3 TATDN2 TESK1 TFDP2 THUMPD3 TIMM9 TIMP4 TJP1 TLE4 TLN1 TM4SF20 TMEM260 TMEM40 TMEM43 TMEM44 TMEM67 TMEM8B TMX1 TNFRSF10A TNFRSF10D TNK2 TOGARAM1 TP53INP1 TRAPPC6B TRIM35 TRIM9 TRIP12 TRMT10B TRPM6 TSEN2 TTLL3 TWF1 U2SURP UBAP2 UBE2R2 UBR5 UQCRB VCP VCPKMT VGLL4 VPS13A VPS13B WDFY1 WDHD1 WDR53 WIPF1 WNT7A XPO7 XXYLT1 YAF2 ZBTB38 ZBTB5 ZCCHC7 ZDHHC19 ZFR ZNF395 ZNF658 ZNG1A
